Paper: PMC10747248
Source: Rummagene, which extracts columns of genes from supplementary tables. Genes are given as human symbols even where the study used another organism, and not in the table's order.

Column: viruses-15-02346.nxml--Gene
Caption: associated with the innate immune signaling pathway and ARV σC gene are shown in **Table 1**  Primers used in this studyARV σCIL4I1IFN-αIFN-βMDA5LGP2MAVSTRAF3TRAF6IKKεTBK1IRF7NF-κBGAPDH
Genes (9): DHX58, MAVS, IRF7, TBK1, IFIH1, IL4I1, GAPDH, TRAF6, TRAF3
